Paper: PMC5321132
Source: Rummagene, which extracts columns of genes from supplementary tables. Genes are given as human symbols even where the study used another organism, and not in the table's order.

Column: v1.xml-Table_2-Target
Genes (6): ALCAM, BASP1, CD24, ICAM1, IGF1R, THY1
